Gene lists read by software from the paper's tables and supplementary files (Rummagene). Names were converted to human gene symbols, whatever the organism studied; row order is not kept.

Genes (241): APOF, F13A1, C7, ALDOA, GSN, COL1A1, C8A, GPX3, PTGES3, COL6A1, ACAN, COL1A2, KRT1, CDH5, PON1, HPR, LPA, CNTN1, PTPRG, HBD, TGFBI, B3GNT8, ITIH4, MMP2, C5, CRISP3, SPP2, BCHE, LBP, FETUB, APOC4, CFHR3, F2, C18orf63, SHBG, CSF1R, VCAM1, F10, SAA1, HBG2, IGL, DSG2, POTEJ, PRSS1, POSTN, LCP1, PI16, APOA4, ORM1, RARRES2, AFP, SAA2-SAA4, LDHA, EFEMP1, APOC3, PRG2, CPN1, FGG, CFH, CALR, APOA1, SCN2A, RBP4, TNC, APOM, CP, YWHAZ, KLKB1, IGFBP2, APCS, TLN1, PTPRJ, CD109, ITIH3, PKM, RUNDC3A, GP1BA, HGFAC, HBA2, MBL2, TFRC, C4B, SERPINA5, PTGDS, COG6, HSPG2, AFM, GALE, IGF2R, SERPIND1, IGFBP3, ALB, SERPINA10, HPX, SPARCL1, LDHB, ERN1, CA1, SELENOP, CFP, ARFIP1, COLEC10, PGLYRP2, CST3, CD163, CFB, BTD, PROS1, SERPINF2, COMP, PPBP, FN1, HLA-B, DEFA1, APMAP, FGB, LGALS3BP, APOB, COL6A3, FCGBP, TPM4, SERPINA3, ITGA2, LRG1, FCN2, SPARC, HSP90B1, APOC1, CLU, AGT, IGLL1, LOC102724971, F13B, FGA, SERPINC1, C3, C6, PFN1, COLEC11, PRDX2, F11, F5, LTF, SERPINA4, HBA1, TF, PGK1, JCHAIN, PSMD11, ANPEP, C4BPB, PLG, S100A8, COL18A1, SLC45A1, PIGR, FBLN1, HABP2, GAPDH, ADAMTS13, A2M, GC, PF4V1, VWF, C8B, LYVE1, APOL1, HRG, ICOSLG, HBG1, HP, SOD1, QSOX1, C8G, ZNF534, FBF1, MASP2, APOA2, GPLD1, TNXB, FLNA, AMBP, C4A, ANG, A1BG, LYZ, KNG1, NCAM1, CPB2, CFHR2, CD5L, PRDX6, PROZ, C1RL, MVB12B, PRSS3, TMSB4X, MAN1A1, CFI, PRG4, FCN3, ITIH2, CFHR1, APOE, CETP, FUCA1, MSN, OLFM2, C1R, CPOX, THBS1, SELENOF, YWHAQ, ADGRG6, F12, KRT81, CPN2, SERPINA1, MASP1, C9, CLEC3B, SELL, IGFALS, VASN, ACTB, MST1, ATRN, KRT10, PON3, HBB, HSPA5, BLVRB, PVR, APOL2, AOC3, VTN, ORM2, PLTP, APOD, ENPP2, PROCR
Column: 12014_2025_9559_MOESM2_ESM.xlsx-Table_S1_EF_vs_IEF-Gene_Name

Genes (199): PFN1, CNTN1, PRSS3, IGL, NCAM1, FGG, FCN3, QSOX1, F13B, HGFAC, SERPINA1, MAN1A1, BTD, ACAN, C1RL, C4B, CFI, KLKB1, HBD, MBL2, CD163, MMP2, OLFM2, C3, GPX3, C6, CP, PROCR, F2, MASP2, CLEC3B, RBP4, F10, HRG, LGALS3BP, APOC3, C8A, COL6A3, SERPINA3, ITIH4, COG6, SERPIND1, HPX, LPA, C7, SHBG, APOE, PRG4, JCHAIN, COL1A2, APOA1, GP1BA, C18orf63, COL1A1, CPN2, DSG2, POSTN, F13A1, FETUB, IGFBP3, IGLL1, PRG2, PON3, LTF, ATRN, FLNA, HBG2, SPARC, PTPRG, LDHB, MASP1, CFB, LBP, SLC45A1, F5, FGA, ZNF534, ITIH2, HP, KNG1, TNXB, CRISP3, SELENOF, SAA2-SAA4, C8B, THBS1, PLG, ADAMTS13, APOC1, SELENOP, PROZ, PTGDS, B3GNT8, APMAP, CFP, PON1, SCN2A, YWHAQ, GPLD1, HABP2, C4BPB, PTGES3, A2M, IGF2R, IGFALS, PLTP, KRT1, PIGR, HBA1, FN1, ADGRG6, LOC102724971, HBG1, AFM, C8G, C1R, SAA1, APOM, HPR, APOB, APOA4, C4A, BCHE, HBB, CFHR1, VTN, CFH, AOC3, SERPINA5, ICOSLG, PGLYRP2, YWHAZ, RARRES2, CETP, TFRC, FUCA1, ENPP2, CFHR2, COLEC11, A1BG, PROS1, CLU, GSN, CPB2, ITIH3, APOC4, PF4V1, APOF, PPBP, F12, FCN2, IGFBP2, COMP, RUNDC3A, COL6A1, COLEC10, KRT10, AFP, APOL1, ITGA2, PRSS1, ALB, AMBP, GC, PI16, HBA2, FBF1, S100A8, TNC, CD5L, PSMD11, TGFBI, CD109, APOD, SERPINA10, VWF, POTEJ, VASN, FBLN1, F11, CPN1, HSPG2, TF, TMSB4X, CPOX, SPP2, LYZ, CFHR3, APOA2, ORM2, COL18A1, ERN1, SPARCL1, FCGBP, LRG1, SERPINF2, C9, C5, TLN1
Column: 12014_2025_9559_MOESM2_ESM.xlsx-Table_S1_EF_vs_IEF-PG_Genes

Genes (221): AOC3, FGA, HPX, FGG, NCAM1, F5, HGFAC, ITIH4, AFP, FN1, TNXB, PRG2, SERPINA4, APOC3, VASN, PRSS3, PRSS1, PIGR, SELENOP, GALE, LBP, LRG1, CFHR1, CFHR2, SHBG, GC, CFHR3, APOA1, FETUB, IGLL1, S100A8, KNG1, PROCR, FLNA, A2M, C4A, HBG2, BCHE, GPX3, APOF, CPN2, APOE, FBF1, C9, CPN1, APMAP, APOC4, F2, PGLYRP2, COG6, PRG4, APOB, SLC45A1, PON1, QSOX1, LYVE1, SPP2, LDHA, APOA2, THBS1, CST3, ITIH3, GSN, ARFIP1, ITIH2, HSPA5, LYZ, FCN3, HBB, JCHAIN, C8B, COL1A1, APOD, FCN2, RBP4, LCP1, LPA, VCAM1, COL6A3, POSTN, APOM, F13A1, SERPINF2, PPBP, TF, FBLN1, SERPINA5, CLEC3B, B3GNT8, A1BG, HBA1, FCGBP, MVB12B, GAPDH, KRT10, HSPG2, HBD, COL6A1, AGT, APCS, HABP2, CPOX, IGFBP2, C5, ALB, LGALS3BP, CNTN1, BLVRB, SERPIND1, SELENOF, CP, C4BPB, PTPRJ, KLKB1, GP1BA, PRDX6, APOL1, HBA2, C3, CD5L, COMP, MASP2, PLTP, SERPINC1, F11, ERN1, MASP1, F12, SERPINA3, CD109, KRT1, F10, MAN1A1, CA1, TGFBI, PROS1, KRT81, DSG2, AFM, PRDX2, APOC1, IGL, C6, ACTB, C1R, IGF2R, ICOSLG, MST1, CFB, SELL, C8G, PON3, HP, APOA4, HRG, C7, ANPEP, CD163, LDHB, VWF, MMP2, VTN, ACAN, ITGA2, SERPINA1, ARHGDIB, CDH5, CLU, PTGDS, ORM2, SAA2-SAA4, HLA-B, FGB, CFH, CALR, SERPINA10, ZNF534, LOC102724971, C4B, SPARC, IGFALS, DEFA1, ADGRG6, CETP, CFI, CSF1R, PF4V1, C8A, GPLD1, ENPP2, PTGES3, TNC, COLEC11, TFRC, SOD1, MBL2, HBG1, C1RL, ATRN, RARRES2, IGFBP3, HPR, PI16, F13B, COLEC10, PROZ, PSMD11, CDKL3, BTD, SAA1, AMBP, SCN2A, ALDOA, ORM1, CFP, CRISP3, CPB2, RUNDC3A, PLG, SELENBP1, EFEMP1
Column: 12014_2025_9559_MOESM2_ESM.xlsx-Table_S1_EF_vs_HC-Gene_Name

Genes (186): PIGR, KRT10, C1RL, BTD, C4A, C6, SERPINF2, TF, C8A, VTN, KNG1, COLEC11, PON3, VWF, SAA1, SERPINA3, JCHAIN, SERPINA5, KLKB1, CFHR3, AMBP, LDHB, HGFAC, FBLN1, LYZ, FLNA, RUNDC3A, HABP2, PON1, MASP2, APOA2, HBG1, CD109, CFP, CNTN1, ITIH2, C1R, APOC1, HBA1, ERN1, C3, CD163, CPN1, GPLD1, FGG, PTGDS, SPARC, AFP, SAA2-SAA4, ATRN, LBP, LRG1, A1BG, ORM2, COL6A1, APOA1, IGL, C7, IGFBP3, VASN, HBG2, CPB2, POSTN, NCAM1, DSG2, HPX, APOM, MBL2, FGA, CD5L, SELENOP, APOF, F13B, APOL1, APOC3, BCHE, CFHR1, C8B, SHBG, ADGRG6, TGFBI, IGFALS, FBF1, CPOX, PROCR, PI16, PROS1, GC, PSMD11, CLU, PGLYRP2, SLC45A1, RBP4, C9, HRG, COLEC10, PRSS1, ENPP2, C5, F5, IGF2R, HBD, APOA4, TNC, CDKL3, C4BPB, APOC4, FN1, TNXB, FCN3, COL6A3, APOB, COMP, S100A8, CFI, PLTP, ALB, HSPG2, AOC3, F11, IGFBP2, GPX3, F2, THBS1, TFRC, APOE, F10, ITGA2, PLG, PRG4, HP, PF4V1, FETUB, FCN2, QSOX1, CFHR2, MASP1, PPBP, ACAN, CETP, ITIH4, B3GNT8, HBB, RARRES2, ICOSLG, C8G, COL1A1, SCN2A, PRG2, ARHGDIB, GP1BA, SELENOF, F12, C4B, ZNF534, HPR, COG6, GSN, CRISP3, LOC102724971, PRSS3, MMP2, KRT1, MAN1A1, APMAP, F13A1, SPP2, CP, SERPINA1, SERPIND1, ITIH3, PROZ, PTGES3, LPA, CPN2, AFM, A2M, CLEC3B, APOD, LGALS3BP, HBA2, CFH, IGLL1, FCGBP, SERPINA10, CFB
Column: 12014_2025_9559_MOESM2_ESM.xlsx-Table_S1_EF_vs_HC-PG_Genes

Genes (223): COLEC11, POSTN, APOC3, SELENOP, S100A8, KRT1, GPLD1, MASP2, SPP2, CFHR1, ENPP2, CFHR3, HBD, VCAM1, VWF, ALOX12, HSPA5, CSF1R, APMAP, KLKB1, TNC, PRDX6, CD109, SERPINA4, MVB12B, IGLL1, KRT10, PGLYRP2, C1R, ARFIP1, COL6A1, RPS4X, CD5L, A1BG, CNTN1, APOD, AOC3, DEFA1, HBG1, APCS, GP1BA, COMP, GAPDH, MAN1A1, SPARC, C9, SLC45A1, PLG, AFM, FGA, MASP1, PI16, PROZ, LBP, LYZ, APOB, ITIH3, F13A1, RUNDC3A, APOA2, COLEC10, FBLN1, AGT, PF4V1, FBF1, PON3, PRG4, F2, C4BPB, IGL, CALR, HBA2, COG6, DSG2, GPX3, FN1, CFI, BLVRB, TF, QSOX1, LGALS3BP, LRG1, PF4, IGFBP3, HP, LYVE1, BTD, HLA-B, TFRC, VTN, PROCR, PROS1, RBP4, SOD1, APOE, HBG2, KRT81, SERPINA1, CST3, JCHAIN, CLEC3B, PRSS3, BCHE, CD163, FCN2, PTGDS, LDHA, IGFALS, CA1, SERPIND1, ORM2, CLU, TGFBI, CFHR2, MBL2, SAA2-SAA4, GC, APOM, CP, APOF, HABP2, IGFBP2, LOC102724971, SCN2A, PLTP, FGG, C8B, PIGR, ZNF534, C4B, ERN1, FCN3, F10, CRISP3, C5, ACAN, AFP, CPB2, ANPEP, FCGBP, COL6A3, COL1A1, SELL, CPOX, ALB, PSMD11, ITIH2, SERPINA3, AMBP, FLNA, APOC1, C8A, HRG, ICOSLG, C7, C3, F13B, VASN, MMP2, ADGRG6, C1RL, LPA, SERPINA5, PTGES3, LCP1, A2M, ACTB, APOA1, F5, APOL1, UTP20, PRDX2, HPX, SERPINF2, HBA1, GALE, APOA4, ITIH4, ALDOA, SAA1, RARRES2, THBS1, KNG1, PTPRJ, CFB, HGFAC, SERPINA10, ATRN, SERPINC1, PRG2, PRSS1, ORM1, CPN2, SELENOF, EFEMP1, B3GNT8, IGF2R, F12, HSPG2, F11, C6, TNXB, NCAM1, CETP, CPN1, APOC4, CFH, C8G, FETUB, LDHB, RNH1, C4A, HPR, ITGA2, HBB, PPBP, SHBG, GSN, FGB, MST1, PON1, CDH5, CFP
Column: 12014_2025_9559_MOESM2_ESM.xlsx-Table_S1_IEF_vs_HC-Gene_Name

Genes (186): LYZ, FCGBP, SERPINA5, LPA, PGLYRP2, VWF, HBG2, PF4V1, C1R, SPP2, S100A8, APOM, CFB, HP, PLG, PTGES3, GSN, KLKB1, POSTN, SAA2-SAA4, KRT1, ACAN, SAA1, PLTP, JCHAIN, PF4, C5, C6, SERPINF2, CLEC3B, CPN2, KNG1, C4B, TFRC, COLEC10, CFHR1, SCN2A, MAN1A1, VTN, CLU, FCN3, PROCR, CFH, IGF2R, AMBP, SHBG, FCN2, FBF1, CETP, PROZ, SELENOP, PI16, C9, IGFBP2, GPX3, APMAP, HBA1, IGL, MBL2, CD109, BTD, MMP2, ALOX12, IGLL1, GP1BA, CFHR2, HABP2, PRSS3, B3GNT8, CP, CPOX, F10, LOC102724971, CNTN1, ERN1, CFHR3, HPX, C4BPB, APOA1, APOA4, HBA2, MASP2, CD5L, TGFBI, F13B, FETUB, CPN1, COL6A1, TNXB, HSPG2, C3, IGFALS, ORM2, CRISP3, AOC3, A2M, A1BG, APOB, AFM, PTGDS, THBS1, HGFAC, APOF, PRG4, AFP, SELENOF, SERPINA1, APOC4, COLEC11, GC, VASN, ICOSLG, CFP, HPR, FLNA, KRT10, SPARC, C4A, ITGA2, HRG, HBG1, LRG1, SERPIND1, C8B, F11, COG6, C8G, NCAM1, FN1, PRG2, F5, PON1, C8A, F2, PROS1, ALB, ADGRG6, ENPP2, PRSS1, CPB2, LGALS3BP, ITIH3, HBD, MASP1, F13A1, RARRES2, C1RL, DSG2, PON3, ITIH4, TF, PSMD11, SERPINA3, PIGR, APOC1, ZNF534, BCHE, RBP4, LBP, FBLN1, RUNDC3A, IGFBP3, APOA2, LDHB, APOE, ITIH2, CFI, GPLD1, COL6A3, TNC, APOD, SLC45A1, F12, QSOX1, HBB, FGA, C7, CD163, PPBP, APOC3, APOL1, ATRN, FGG, SERPINA10, COMP, COL1A1
Column: 12014_2025_9559_MOESM2_ESM.xlsx-Table_S1_IEF_vs_HC-PG_Genes

Genes (11): ALDOA, RPL11, PLG, PRSS1, LDHB, KRT10, CALR, C3, HBA2, APOA2, NCAM1
Column: 12014_2025_9559_MOESM2_ESM.xlsx-Table_S2-gene_symbol

Paper: PMC12539049
